Paper: PMC2872640
Gene lists read by software from the paper's tables and supplementary files (Rummagene). Names were converted to human gene symbols, whatever the organism studied; row order is not kept.

Column: pbio.1000371.s015.xls-Sheet1-Unnamed_8
Caption: annotated promoter, as well as alternative junctions that link to a more distal promoter (**Table S7**)  Alternative splice junctions connecting to unannotated upstream promoters in the human genome. (0.07 MB XLS)  Click here for additional data file
Genes (129): ABHD14A ACTR5 AMOTL1 ANXA4 APC2 ARSL ASNS ATAD1 BCL2L2 BCL9L BORCS5 BRI3 CCDC102A CFAP68 CHD8 CHID1 CIC CNTFR COMMD6 CRCP CREB3L4 CTBS CYB5R2 DERL2 DHX30 DNHD1 DNPEP DPP3 EEF1AKMT3 EMC9 ENPP2 FLACC1 FMC1 GALR2 GARIN1A GATA3 GLRX5 GNLY GPBP1 GPBP1L1 GPHA2 GPR143 GRK6 GSE1 GTPBP1 HES7 HLA-DMA HOOK2 IFT38 IGF1 IKBKG IKZF1 IKZF2 IL13 ING5 JADE2 KDELR3 KDM6B KDR LCMT1 LIN28B LPIN2 LPXN LYRM1 MID2 MRPL18 MTHFS MYO18A NACC1 NADSYN1 NALCN NDUFAF1 NDUFB5 NDUFV3 NEK8 NOL12 NPFF OPLAH PAIP1 PCSK4 PDIK1L PER1 PER2 PEX10 PHF23 PIAS3 PIGV PNMT PNOC POLR1B PRR14 PRXL2B PTPRF RCAN3 RMDN1 RNF44 ROM1 RPH3AL RUNX1T1 SAA1 SBK1 SEC16A SENP2 SETDB1 SH3D19 SHISAL2A SLC25A46 SLC30A3 SLC41A1 SOHLH1 SS18 SUB1 SYNCRIP TDRD6 TJP1 TMEM144 TMEM63B TMEM74B TMEM9B TP53I13 VAMP8 WDR5 ZBTB18 ZIC1 ZMYM3 ZNF319 ZNF446 ZNF664 ZNF714
